Paper: PMC3975472
Gene lists read by software from the paper's tables and supplementary files (Rummagene). Names were converted to human gene symbols, whatever the organism studied; row order is not kept.

Column: bt22-2-0155.nxml--hCYP_isoforms
Caption: B-NADPH, and 1.0 U/mL glucose-6-phosphate dehydrogenase. The probe substrates used are in listed in **Table 1**  Concentration-dependent inhibitory effects of thelephoric acid on CYPs in HLMsThelephoric acidPre-incubation 0 minCYP1A2CYP2A6CYP2B6CYP2C8CYP2C9CYP2C19CYP2D6CYP2E1CYP3A4
Genes (9): CYP1A2, CYP2A6, CYP2B6, CYP2C19, CYP2C8, CYP2C9, CYP2D6, CYP2E1, CYP3A4
